Gene lists read by software from the paper's tables and supplementary files (Rummagene). Names were converted to human gene symbols, whatever the organism studied; row order is not kept.

Genes (1080): DKK3, DUSP29, PTK2B, RGS17, TRPV2, SLC9A3, SLC52A3, CDC6, SPTBN5, AIMP2, TMEM266, KCNK7, EXOC3L1, MAP7D2, TSSC4, IGFBP1, BAIAP3, CPNE4, PHF5A, LTB4R, PLIN5, ARC, CRCT1, CYP24A1, TNFRSF18, MYOM3, RHCG, ETV5, ANKS4B, NFE2, ST18, CD40, TPM1, OTULINL, P2RX3, NCALD, PMP22, CARMIL2, GALNT5, KAT2B, TRPM6, MAML3, SRM, KRT222, SLC35G2, PRKCG, HOXA13, MCM10, NRAP, ACVRL1, HSBP1L1, BTG2, HSPA5, RBP1, ADCY4, RNF24, PLEKHF1, SAT1, OPTC, PLXNA4, CALHM5, TET1, FAM131B, F5, UCP3, C1QTNF1, SMTNL2, OSM, HRC, SLC1A2, RAB27B, CD74, CREBL2, YPEL2, KCNH2, CCDC86, SELENBP1, KCNJ4, FOXR1, UNC93A, KLF11, RAB37, LIPH, GABARAPL1, TOE1, LRRC4B, SLC6A7, PSTPIP1, SLC4A9, MTUS2, EXD1, SCN1B, EPS8L3, TMIE, CENPT, LRP2, SLC7A7, SYNC, SGPP2, SLC25A45, CHRDL2, TRPM5, RECQL4, OGA, STAC2, ADAMTSL4, TAS2R41, GINS3, RTL1, EGR1, SH3TC2, MAPK11, CALCOCO1, NEIL2, GNA15, SYCE2, MYPN, NLRP6, REXO4, YPEL3, GPX1, KCNJ14, FGF11, P2RX2, RYR2, DAPK2, ANG, TIPIN, TRIM72, TLR5, B3GNT7, METTL13, FCRLB, FRMD3, PKMYT1, CHRD, MISP, ASIC1, SARDH, EMP2, DNAH7, TNFSF15, PLCD1, SEPTIN3, DCDC1, ADGRF4, BDH1, LRRC31, FLVCR2, IL16, PSMC3IP, ABI2, P2RX7, PTPRT, HECA, GPR153, CHIT1, ANXA13, AGR2, NEIL1, ORC1, FBN1, PKIA, EPDR1, HERPUD1, RHOBTB1, IGSF8, CBLN3, GAS6, PNRC1, MCM3, MAST1, STARD6, LRIG1, ADGRA2, GMFG, KCNK17, COL3A1, TRIM17, PTPRU, MTSS1, C1QTNF6, DNAJC5B, ESAM, ZBED6, SLC16A10, ABLIM2, PABPC5, CHODL, MTCL2, LRRD1, FEN1, CCL3L1, DEGS2, ERRFI1, ADAM19, SYNGR4, EEA1, PLPPR3, DNAI3, OPN4, SEC24D, NES, CATSPER1, ZBTB2, FGR, DUS3L, MTURN, DMTN, HKDC1, ASF1B, GAB2, GPR158, PXDN, TREX1, HLA-DOB, GADD45B, ITPKA, PIK3CD, SLPI, OLFM2, MARCHF10, C6orf15, ASB2, BID, P2RX1, ADD3, TGFB3, CHAF1A, RNF122, SLC5A9, TMEM74B, WWTR1, STYK1, POLR2C, CYP4F22, TLE2, ZNF395, MARCHF8, IL11, PLPPR2, ATF5, ERBB3, ALOX5AP, JAK3, CYP2S1, ANKRD37, SH3YL1, RRP9, PATL2, SEMA6B, AGRP, RPP40, IGSF3, SLC28A1, COPZ2, KREMEN1, TRPM4, LAMA3, MSI2, SEMA4A, KCP, MFNG, POU2F3, SULT2B1, FAM171A2, PINK1, NOC4L, SPOCD1, ATG9B, INHBB, WNT11, PYGM, MALL, LRRC71, TMEM151B, INKA2, SLC8A3, KRT17, MPP3, SLC44A5, DENND2D, TSPEAR, THPO, FGF9, VWF, MARCKS, NUAK2, KLF9, GFAP, SURF2, PDGFRB, SYP, SOWAHA, TMTC4, CTSW, WDFY4, TMEM45A, TTLL8, IFI6, CCN6, HOXD10, PLA2G4B, CYP1A1, PTPRF, ADGRD1, PRICKLE2, SLC27A1, CEBPD, DUSP4, FOS, C2orf66, LHFPL2, TOX2, PLAC9, SULT1A3, CHGB, IL4I1, ENOX1, WNT5B, TSEN54, OLFML2B, CATIP, CACNG7, FYN, PHGDH, SLC35A4, RANBP1, MST1R, DSG4, PGPEP1, GINS2, ZNF618, TP53INP2, SCT, PSAT1, JUNB, RHOQ, ARRB1, LRRC3, CDK15, PPP1R14A, RNASEL, RASGRP2, GULP1, SERPINF1, RORA, WSB1, RHOJ, KRT18, KIAA0408, VXN, ATP6V0A4, IDO2, IL17RD, KLF4, FYB1, ZC3H6, WNT8B, GARIN5B, PACSIN1, FAT2, ICAM2, CELF5, AOC2, LZTS1, SBF2, LSP1, CABP2, SKOR1, NDRG1, MRGPRF, SPRY3, CCR7, NLGN3, CACNA1F, CREBRF, TMEM255B, AKAP12, BPIFA1, RRP7A, LENEP, S100A14, FEZF1, PABPC1L, DPEP1, CDSN, GDPD2, PMEPA1, WIPF3, BNIP3L, RBMS2, GPR75, ZAN, MNDA, PPFIBP2, MCF2L, HES7, ABCA5, TM4SF4, WNT6, GALR1, IL18, WFIKKN2, CYRIA, TERB1, ZBTB5, ZHX2, DES, GIPR, GALNT3, ALOX15B, PHF19, LYPD5, CRHBP, ASPA, NTN1, FAM131C, FCRL4, CFAP100, PADI2, RHBDL1, SYNE3, RASGEF1B, ADM, PPFIA4, RNF125, LAX1, EPHB3, HR, CHRNG, XRCC2, UNG, CCDC69, TXNIP, SGSH, LRP4, GHR, CBS, KCNJ16, DNAH12, CA11, SMPD3, FBLN7, PIK3IP1, ETNK2, C3orf52, ADGRG7, MAMLD1, YPEL5, GPD2, SIGLEC1, FGFRL1, RBPMS2, GANC, IL6R, PCED1B, SLN, STK32B, WFDC5, GPR3, EXTL1, ZNF311, SPAG4, HID1, NATD1, DSCC1, MXI1, CPEB1, KCNIP3, HELT, PDE6C, COL13A1, GDPD3, ANGPTL7, DCDC2, CGNL1, HIRIP3, TRIM63, WDR4, TJP3, FSCN2, SPPL2C, SYTL3, TMOD4, SLC6A4, CFTR, ASS1, HPN, PADI3, HYAL1, INHBE, ABCA13, DLL1, CDC25A, EFHD1, NOP2, AUNIP, CHD2, LYL1, LRBA, RTN4RL2, DRC1, NCLN, CD300C, ANKRD45, WTIP, ISG15, FNDC5, ICAM4, CCR5, OSCAR, HMCN1, ABCG4, ABCB9, DNAH1, MAMDC2, SGF29, GLI1, JSRP1, KNOP1, G0S2, RNASE4, NCAM1, SCG5, NBEAL1, DRC8, SLCO2A1, FAM43B, TNIP3, ADAMTS8, C5AR2, FAM222A, NEDD9, DDO, GFER, EPHX1, PACSIN3, SFTA2, LBH, FOXO4, MPP7, DSG1, RUNDC3B, MVD, DNAAF6, TRARG1, PRSS35, DCX, PLA2G3, IRF5, GPR35, IMPG2, PTGS2, ABCG1, ALOX5, CYP26B1, JAKMIP3, CHI3L2, ZNF827, LIMS2, CFAP45, ACADL, TSPAN15, AXIN2, SHC3, KLHL30, NPB, P4HA1, PLXDC1, ELF3, RADIL, LSAMP, MGP, NRP1, NGFR, VPS13C, SLC25A48, EXOSC6, KLHL24, IER3, ADORA2A, UBE2C, PFKFB3, PLEKHH2, TNC, TTC39B, SEPTIN12, RGMA, GAREM2, ADIG, ITGA1, SLC11A1, DDR2, TWSG1, SLC7A11, ROR1, FRMPD1, CCM2L, PKN3, FAM111A, NXPH3, MICU3, RFXANK, WNT5A, PPP1R14C, GALNTL5, ESRRB, CD80, MAFF, OPRL1, NFATC4, RALGPS2, EML6, VPS37D, IQUB, LSMEM1, CLIC2, ANO2, VCAM1, CREG2, MCM5, TUB, SYCE1, KMO, C19orf38, EPAS1, TCF7, FKBP1B, MCOLN3, SERINC2, ABCC11, B2M, DNAAF9, CXCL11, MMP17, DOCK10, GINS4, PLCE1, PARD3B, TOX3, IL13RA1, GPR142, CCL1, UBAP1L, DCHS1, S100A8, SCRT1, LRRC32, POLR3H, FAAP24, TMEM207, ZNF532, CACNA2D2, C11orf52, ZC3H11D, HLA-DRA, DAPP1, PER2, FAM227B, FYB2, SBSPON, RAPGEFL1, IL12RB2, LPO, HSPB8, ANGPTL2, CBX7, PDE1B, NT5DC4, CAPSL, GALNT15, GJA10, ADGRB1, LY75, SLC2A8, ELOVL3, BRINP1, RAB20, ABCA3, ZNF593, SLC16A11, TNNI3, EXO1, FGF18, RFX5, SLC6A5, PDGFRL, TRMT2A, PLIN4, PLEKHM3, LURAP1, CSGALNACT1, L3MBTL1, HSD17B2, GTSF1L, BCL2A1, SNPH, CCRL2, DNAH5, CHST11, PNCK, KCNT2, CYP7A1, ATF3, PPP1R1B, BOK, NDRG2, TMEM163, OTOF, MCTP1, KCNQ4, MYO15B, SEMA3B, KCTD16, COLEC11, RDH16, GPATCH4, SYT16, ITGAL, NPC1L1, DNAAF3, TTLL7, PPM1J, OLFM1, SYT12, LOXL4, EGR2, RAB40B, TSPAN1, GPR137B, MGAT3, TRIQK, HERC3, TRIM34, PLA2G6, USHBP1, HES3, ALOX12B, ATP2B3, VGF, MAGI1, DDIT4, UTRN, DKC1, SAMD14, TSPYL4, C3, TNFRSF4, FOXF1, RIMS3, WIPI1, BRAT1, SGK2, MRM1, DYRK1B, CFI, GOLT1A, GAB1, KREMEN2, HSPA12A, GPX2, ADAMTS9, TMC5, THBS1, GPR137C, CEACAM16, AHNAK, RASSF2, PNKD, ARHGAP25, EEF1A2, WDR72, DSEL, ARID5B, CORIN, OSMR, RNF128, ZNF503, LINGO1, FBLN5, WNT1, CSF1, MYL1, NYNRIN, PNPLA1, SLC16A2, WFIKKN1, GRWD1, KCNJ9, MED20, REEP1, GALNT6, ENTPD3, CCR4, CCDC24, PDK4, CD101, POPDC2, MTCP1, ATOSA, BCAS1, RASL11B, METTL24, RORB, SLC17A2, SUSD2, CHRNA9, FLT4, IL1R1, MUC13, PGLYRP2, CDT1, BBOX1, APOA5, ST6GALNAC1, IL6, S1PR1, SEC16B, TNFSF18, SERPINA11, EVI2B, SYNGAP1, ELFN1, SCNN1A, VILL, CTDSPL, FBXL20, CHRNA4, LDLRAD4, TRANK1, ARHGEF19, NIM1K, ANK1, STAU2, HBP1, COL8A2, TCP11L2, PTHLH, COL14A1, TP53INP1, RGS14, FA2H, TRIP13, CD37, EXPH5, ZFAND4, GDF15, MYBPC3, SPTB, STYXL1, LMNTD2, MYLIP, HAPLN2, SCEL, PLXND1, TMEM45B, DTNA, ST6GAL1, TCIM, RALYL, PGCKA1, TMPRSS2, INA, IRF6, CHDH, GFRA4, HVCN1, CTIF, ASIC4, UGP2, CASQ1, LNX1, CD300LB, GUCY2D, TRPV3, CTSO, FAM114A1, STX1B, CLDN3, CPN1, PSME3, OGDHL, KLHDC9, GNB4, TRMT61A, MC5R, NHERF4, LY96, MED9, CYP26C1, GPC2, ABCA1, FGFBP1, IL2RB, RBP5, CCNG2, NR2C2AP, FOXL3, COL6A3, DRP2, PCK1, ANO9, ERMP1, PDE10A, HDAC5, COL23A1, PCSK4, MAPRE3, STEAP3, POU6F1, LHX3, ALPK1, ENPP2, TRIB1, TBX20, MASP2, NYAP1, PSD, DIRAS3, PIP5KL1, SH3PXD2A, SLC13A5, ZMYND19, AUH, TMEM170B, FAM171B, CTF1, ANK3, GUCY2C, SPATA6, CRYBG2, CDHR4, KCNE3, SHANK1, METTL21C, POLR1G, NOTCH3, ESPNL, C1orf54, PALM3, SCN4A, KDM7A, HSP90B1, UHRF1, DBNDD1, RPS6KA5, PAPLN, CSDC2, MGST1, SLC30A3, KIF5A, PLEKHG6, PPP1R3B, SYT11, DOC2A, FMO5, ADAMTS10, DIRAS1, NTN5, ARMC6, ATP1A4, RP2, C2CD4C, SHLD2, NFATC1, TMEM40, KCNJ2, GRAMD1C, TTC16, TMPRSS11E, EVA1C, TCN1, PTCHD3, NR1H4, SHANK2, SHC4, THSD4, PDCD4, AFP, DNAI2, SYN1, MCM7, ERC2, TAC4, SYT7, DTX4, SLC29A1, KIF19, ERO1B, HOXC4, TAMALIN, MFAP3L, BLTP3B, TMEM71, EFR3B, SMAD7, RSPH1, IL21R, MFRP, TOMM20L, GAS7, OLR1, MED10, TSPAN32, MYO1G, PDK1, EHD3, ODAPH, MMP15, SAT2, HGH1, SOWAHD, SIGIRR, CFAP97D1, MAGIX, CYBRD1, ELAPOR2, HPCAL4, CILP, MR1, KLF12, KIAA1549L, CCN4, DOCK5, ETV1, ETV4, TONSL, CLMN, AIRE, TEDC2, FZD2, NOP56, PALD1, BEND5, MON1A, PPM1N, CCDC170, PPP1R3C, ADGRF1, SEL1L3, CPNE8, LNPEP, ELOVL2, NMNAT3, SEMA3C, TGM3, ZCCHC24, CARD14, MYBPC2, MYBL2, NYX, TK1, NKPD1, VWA5B2, EXOSC4, CDCA5, PDE4C, CTHRC1, NPR3, LMO2, TGFBI, CEBPA, TMPRSS3, CASZ1, CACNA1G, KRT8, PWP2, CPNE6, ESPN, AREG, SEMA3A, DUSP1, ANKLE1, MTUS1, RAPGEF3, MMP13, BACH2, LRRC69, TMEM125
Column: pone.0355142.s005.xlsx-Sheet6-Unnamed_1

Genes (121): TRPV1, TRHDE, EYA2, PCDH18, TCF4, SERPINE2, RFX5, IL1R1, OXTR, PRR16, ASTN2, MYZAP, RGMA, CSF2, PAPPA, LRP1B, MAMDC2, PI15, IL7, MAP2, MGP, MAP10, SCN2A, ANKRD1, ENPP1, ITGA1, TGM3, OLR1, THBS1, GPRIN3, DOK5, DKK3, RORB, XKR9, LTBP1, APOH, FBLN7, RGS22, RYR2, LOX, IFIT1, DOCK2, RIN3, A2M, NUAK1, ST18, CXCL11, PPP2R2B, GULP1, MX2, PABPC5, TMPRSS11E, AKAP19, RFXANK, C5AR2, VWA5A, DMD, NT5E, ERP27, OSBPL6, ALDH8A1, ADAMTS1, CCR5, HLF, ZEB1, HHLA2, RBP4, ISG15, CLU, FSTL4, MX1, VWDE, CYP4V2, HLA-DRA, STARD8, TMEM255A, AFP, PTPRT, SNX20, ABCC2, PAG1, HERC5, IFIT3, CHST4, IDO1, PDGFRL, IGSF11, GNB4, DOK6, PLEK, SFTPA1, TMPRSS11F, APOE, DNASE1L1, ESM1, FAS, SLC5A1, ADIPOQ, IFIT2, LRRTM4, LEPR, CHI3L2, SLC40A1, SIT1, SLA2, PECAM1, HLA-DOB, DRAM1, MAT1A, PDZRN3, PKIA, RSAD2, IL6, RAB27B, TTLL7, LIMCH1, FLRT3, RUSC2, TFPI, TMEM200A, DYDC1
Column: pone.0355142.s006.xlsx-Sheet1-Sheet_1_Overlapping_DEGs_between_WT_0_vs_KO_0_WT_6_vs_KO_6_KO_48_vs_KO_48

Genes (148): SH3YL1, LCN2, CRCT1, AP1M2, SLC12A1, ZNF280D, CASQ1, LMTK1, B4GALT2, PIRT, MOB3B, NOXA1, FEZF1, GDF15, KRT19, CNKSR1, KREMEN2, GRID2IP, SI, BRINP3, PLCB2, DIS3L, WDR72, SRMS, SCNN1G, GCK, ZBTB8B, CRABP2, H2BC5, RTN4RL2, H1-3, C1orf210, GPR153, TSPAN1, NEURL1B, RAB25, ICAM2, HECW2, TLE2, ITGB4, PLEKHG1, NR1H4, MAP7D2, INHBE, HOXA11, CATIP, LRRC4B, H2AC19, ADAMTS10, KCNT2, RBP1, ELFN2, APOBEC1, PNKD, TIE1, FA2H, MTUS1, ATP1A4, CDH4, TMEM125, SHH, FOXP2, DHRS3, SERPINF1, VSNL1, ACVRL1, TGM1, CASZ1, LRATD1, PDE1B, PHGDH, SH2D3A, HPN, ATP2C2, MCF2L, PKDCC, DNAAF11, HOXB8, GALNT3, BNIP5, MGAT3, PLPPR5, SMIM22, KBTBD11, ELMO3, PSAT1, DDIT4, POU2F3, POU3F3, DRAXIN, RBP5, TERT, HOXA3, NECTIN4, CLEC4F, PDE4B, MCCD1, FAM110D, GSTA1, CCDC152, SLC44A4, S100A14, KCNJ5, SP6, NES, KREMEN1, LNX1, PPFIBP2, NOTCH3, TAT, DSCAML1, FOXO6, HAPSTR2, PCDH17, DSC1, MAPK8IP2, MATK, TMEM238L, FXYD3, SMTNL2, ADGRB1, ABCA12, CARNS1, GPX2, HAAO, GALNT6, ITIH1, ENTPD8, LTB4R2, VIL1, FHAD1, ITGA4, BEND5, KDF1, PRSS8, CYTH4, B4GALNT3, MALL, DYRK1B, SAMD11, IGSF9, CES1, OBSL1, KLHL14, PTPRF, C1QTNF6, PLEKHG6, WNT7A
Column: pone.0355142.s006.xlsx-Sheet1-Unnamed_1

Genes (6): IL6, B2M, CD40, CSF1, HLA-DRA, ISG15
Column: pone.0355142.s006.xlsx-Sheet2-Sheet_2_Overlapping_DEGs_between_KO_0_vs_KO_6_KO_0_vs_KO_48_KO_6_vs_KO_48

Genes (137): ISG15, IL10RA, IFIH1, IL21R, TNFRSF1B, IL22RA1, TNFRSF11B, IFIT5, IL13RA1, IL17D, TIPE1, IL2RA, CXCL11, IFI35, CSF2, IFNAR2, IL1A, TNFSF8, CSF3R, IL16, TNFRSF21, IFNL1, CCL8, CCR4, IL6ST, IFRD2, CSF1, CCL2, TNFSF9, TNFSF13, TNFRSF13B, TNFAIP2, CXCL10, CCR5, IL34, IL7R, IL7, TNFRSF1A, IL20RB, IL17RA, CCR7, IL2RG, IL12RB2, IL12B, IL1RAP, TNFSF14, IL11, CCL3L1, CXCR6, CCL28, IL20RA, ILDR1, IL20, TNFSF18, ISG20L2, IFITM5, IFIT3, IL10RB, TNF, IL4R, IL6R, IFNLR1, IL17RB, IL23A, IL1R1, CCL11, TNFSF15, IL25, TNFRSF4, CXCR5, CXCL14, IFIT1, TNFRSF13C, IL15, IL33, CXCR4, IL18R1, TIPE3, IL27, TNFAIP3, IL5, IFRD1, PPBP, IL11RA, IFNGR1, CCL27, IFI44, IL27RA, IL17C, IFIT2, CCL5, IL6, TNFRSF17, ILF2, CCL19, IL9R, TNFRSF25, CXCL8, CCR9, TIPE2, IL17RD, ILF3, IL19, IFI44L, IFNE, TNFAIP6, IL17B, IL18, CCR10, IFNAR1, IFI30, TNFSF13B, TNFAIP1, IFI6, CCL4, IL4I1, IL1R2, IL12RB1, IFNA1, CSF2RB, IL12A, IL2RB, TNFSF12, CSF1R, CCL25, IFNGR2, CSF3, CXCL2, CCL22, IL10, TNFSF4, TNFRSF12A, CCL1, TNFAIP8, TNFRSF18, IL33R, ISG20
Column: pone.0355142.s007.xlsx-Sheet2-Sheet_2_Expression_profile_of_cytokines_and_their_receptors_during_PRRSV_infection

Genes (1741): DLX4, RIMKLA, PCED1B, TMPRSS6, ITGA10, MAPRE3, HR, SGK2, HMGN4, WSB1, LPO, PRSS22, MYO5B, ABLIM2, EFCAB7, NRGN, BCO1, ESRRB, PRRT2, PADI6, ASPHD2, L3MBTL1, LHFPL2, SAMD10, NTF4, RAB3A, ARRDC4, MKS1, MCF2L2, YPEL5, TCP11L1, OTUB2, EFHC1, SENP8, GABBR1, XRN1, HES2, CACNA1G, ERRFI1, BEND5, FGFRL1, MTCP1, CRYBG2, ANKRD24, STPG1, PIK3CD, SLC44A2, SEMA4A, OPHN1, CFAP276, RND2, KCTD16, ADAP2, SERPING1, FSD2, MMEL1, NAPSA, CPNE6, GPRIN2, DOC2A, LIPH, DGKQ, SLC60A1, COL13A1, VPS13C, HERPUD1, TTLL8, NYAP1, WNT9A, WDR64, RHBDL1, HSD11B1, PGPEP1, MIOX, ADGRF1, ZNF503, TULP2, SHC3, SNPH, SLC16A4, SPACDR, PLD1, SETBP1, SAT1, HOXA1, ZFP62, SYTL3, NIPSNAP3B, CARD14, GAL3ST3, ERO1B, TMEM207, METTL27, BBC3, APLP1, CCDC136, SBSPON, CD300C, RTN2, JAZF1, HERC1, LRIG1, BGN, GRIK5, AK7, CIART, TSPAN2, FBXL2, NDFIP1, PNPLA1, RGS9BP, ZC3H6, ENPP5, PPFIA4, CCDC180, ASPA, TGFB3, BACH2, CHD2, TMEM260, RBPMS2, EXTL1, DNAH17, PKNOX2, PPP2R5B, B3GALT2, CTTNBP2, FBXO41, UGP2, CEP85, LRRC3, HSPB1, ADORA3, KRT5, HSBP1L1, C6orf52, TUBB4A, H1-0, RB1, CARF, CYSRT1, RBMS2, SLC8A3, FITM1, HSPA5, CPNE4, FAT2, SEMA4C, MORN2, PPP1R14A, TMEM141, DNAH7, ATP2A3, ZFP14, CIDEB, SLC25A42, WNT11, OXCT1, EPCIP, ACE, CREB3L3, CATSPER4, HECA, KREMEN1, C1QC, ABCC11, NYX, ZNF512, CC2D2A, LIMS2, SEPTIN3, SLC52A3, PKD1L2, ADAMTS9, MB21D2, CDHR4, CEACAM16, MEST, PTPRM, DSG1, FAM3B, TTLL6, PDGFRB, HAO2, SPI1, HSPB7, ASIC4, MYO7A, DCT, PAPSS2, GAL3ST4, ODAD2, GJA8, CCDC171, PLA2G4A, RAB44, SPTBN5, C3, CSTPP1, GARRE1, SLC29A4, MYH7B, PREPL, FIG4, SLC35F5, PLCD1, FGFBP3, SLC2A12, NTNG2, SLC34A1, P2RY6, UST, GPR157, WFIKKN2, CFAP418, MEIOB, ARHGEF15, NXPH3, PPP2R3A, AMOT, SLC38A3, HIBADH, LY6G6C, TAC4, CREG1, DDR1, VIPR1, MDFIC, GLP2R, PDCD4, MT-ND5, PM20D2, GSAP, IL13RA1, AGTPBP1, TPBG, DBP, KIF13B, GAMT, EFR3B, MID2, MYH14, KDELR3, THBD, CLMB, ANKS4B, RNASEL, HSD17B2, IL20RA, ARMC12, VWF, PRKCZ, GJB6, ETV5, CAPN8, PLA2G4B, OCIAD2, H2BC18, CTDSP2, TMEM213, WDFY4, SLC13A5, ADGRG7, HSD17B1, CFAP74, HYAL1, TMEM163, TFEB, NIPSNAP3A, CACNA2D2, RHOQ, NRARP, ZKSCAN8, FNDC5, PLEKHH3, MGST1, ADD2, ATP2B3, GPD2, ISYNA1, NBR1, SYNC, WIPF3, ZNF81, BMF, TSPO2, GLI1, SOX12, SOST, DRC1, P2RX7, GOLT1A, WWTR1, SHISA7, ANK3, TRARG1, KCTD7, OLFM1, FBXO24, ETFRF1, POU2AF1, CDKN2D, FER, CIMIP2B, PLA2G6, FGGY, SCN1B, PIP5KL1, H2BC26, CSRP3, DRC12, PRAM1, OIT3, IL17RD, SP8, ACAT1, KLHL8, ITGA6, WTIP, PPP1R9A, PHKB, TPPP3, CYP24A1, UNC80, KAZALD1, AIRE, WNT5B, MR1, MAN1C1, RAB33A, PLEKHM3, SCD, PLXND1, TTC23L, FGF9, MICU3, SLC26A6, LBX2, PADI1, NTN1, CCDC15, ASPG, PLET1, FAM177A1, VSIG10, PTGS1, CPED1, MTURN, HAPLN2, H2AJ, SCN4A, CCNO, SAXO3, NTN5, CCDC160, ARHGAP25, ADAMTSL4, ZSCAN20, PDK1, GIPR, PGK1, PDE9A, VGF, TRPM5, SHFL, CDH3, SENP7, MYORG, RNASE4, ELFN1, AP3M2, ABCA7, ERBB3, GOLGB1, CGNL1, CAMK2A, C16orf46, RUNDC3A, CEP112, FAM228B, BDH1, TMEM106B, GCNT2, MAPK11, RAB39A, YPEL2, CLPSL2, FAH, NOTCH3, CCR4, TIGD4, WIPI1, ATOSB, SEL1L3, AUH, MYBPHL, DRC7, DNAH3, LGALS13, ENTPD2, ARMH1, KRT18, TGFBR3L, ENTHD1, KIF5A, TCP11L2, RIMS3, ZNF226, GBX1, JRKL, SKIDA1, WSCD1, ZNF398, ACAD11, FBXL16, CFAP91, SEMA3B, ENTPD5, FZD2, LMNTD2, LAG3, ARID3C, ALOXE3, POU2F2, GOLPH3L, TSPYL4, LBH, COL23A1, CD226, DES, RNF222, ZBTB5, SNCB, CD9, TMIE, FAM131A, LTB4R, HSPA12A, QPRT, UNC13B, KATNAL2, RHEX, MEGF11, NHERF4, MTTP, SELENBP1, MPP3, ATG9B, CHRNA4, RUNX3, H2AC6, ZCCHC24, ARHGEF25, SNX15, IL16, ZBTB42, VPS13A, FCHO1, IL21R, ZFYVE1, SBF2, ZNF618, ZNF277, CFAP96, GP9, FPGT, OAF, IGDCC4, PDP1, RALYL, C2CD2L, PLEKHA4, ADRA2B, SLC5A10, CELF5, GAB2, NICOL1, ITPKA, PDE4C, DYNLT4, DENND3, GPR3, SHISA4, ADM, SOWAHD, ING4, FLVCR2, LRRC46, ABHD4, GPR137B, CD27, HS3ST1, ZNF630, TRPC1, GRIK4, PPP1R1B, RNLS, LMO1, TCF7, TRIM63, PIP4P2, NT5DC4, PGLYRP4, TMEM25, KCNN1, SCUBE1, PFKFB3, MISFA, SPG11, PBLD, LOXL4, PWWP2B, ADAM33, PLEKHM1, NME7, FAM78B, HPN, ZBTB46, MYMX, SEMA3D, DCDC2, TULP1, ZFHX2, POLD4, MISP, TSPO, NFATC1, BPIFC, FMO5, RARG, MAFB, SNAI3, ALOX12B, GPR35, ESPNL, GUCA1B, DCDC1, DKKL1, SPAG4, PECR, COL5A1, ZNF565, TRAPPC6A, P4HA1, COX6B2, DTX3L, DECR1, SALL2, INKA2, PNPLA8, FANK1, MMP9, SERPINB6, LY6D, UMAD1, TTC39B, IGFBP5, INHBC, CYP4F3, ZMYND15, SPSB1, NAGS, TLR3, KLHL38, PSD2, SEMA4G, NCF4, ALPK3, STAT1, GIN1, RHBDL2, DTX4, LDHA, ANKRD34A, TRPV3, NT5C1A, SHANK1, WNT6, DMXL2, DRC10, TMEM150B, L3MBTL3, KLF12, CROCC2, TMPRSS2, PCYT1B, ANKRD44, FBXO17, DNAAF3, SEC31B, ELOVL2, GANC, MPI, ATP6V1B1, CCN4, CAPSL, LTF, KCNK7, NPR1, EGFL7, SLCO2A1, RBM20, CAGE1, DNAH12, AQP2, CTF1, BNIP3L, CDK15, AKAP12, EVL, DAPP1, HGFAC, VSIG10L, FAM78A, PNPLA3, KCTD21, INSR, TNIK, PLEKHF1, ACBD4, S1PR1, SLC4A11, DCST1, BCAM, CFAP61, SPACA6, CFAP95, DDIT4, NOS2, ATRNL1, TNFSF15, ABI2, DDR2, LMOD1, SPPL2C, ERMP1, TSSK4, SCD5, EXPH5, DEPTOR, CYP39A1, PRELID2, PRXL2B, SLC30A3, FSD1L, RDH16, PLPPR1, TSPAN32, IMPG2, LEKR1, CLDN19, DLL1, KLHDC1, KCNE3, EPS8L3, PPM1J, BAIAP3, HOXC4, EML6, CNTFR, PGF, PLIN4, DOCK5, BAMBI, PITX3, LRRC31, ATP6V0A4, TMEFF1, USHBP1, HHAT, TRPV2, SYT11, CAB39L, ELOVL3, NUDT16, NICN1, BNIP5, TLE3, YPEL3, ZNF599, PDE6C, BCL2A1, SLC46A2, CSDC2, ERBB2, DNAI2, C6orf15, TCAF1, TESMIN, ARSA, PFKFB4, TMEM278, GVQW3, NIBAN3, KMT2C, TCEA2, FAM221A, CHD9NB, HEBP1, CCDC24, PTPN5, VWA7, CD80, KLF9, CBFA2T3, BANP, SYTL1, MICAL1, TTC21A, PTPRJ, PIERCE1, CEP68, TAFA3, JHY, AGR2, DCHS1, RNF39, FCSK, PIANP, SQOR, SYNGAP1, HOXC6, CASTOR1, HAS1, CHAD, CACNG7, GJA1, CAPS, MTSS1, ARLN, KCNJ16, OSM, KLF13, MAPK15, SPOCD1, CATIP, CCDC69, CDH16, SLPI, DNAAF9, CNNM2, PPP1R3B, TKTL2, TMEM91, TCIM, HRC, DLX6, COL4A3, ABCA13, STEAP3, VSTM1, CHRD, SLC5A5, MMP15, POLI, KCNK4, MMRN2, PXDN, DTNA, KRT17, GAS2L2, MAMLD1, COPG2, S1PR5, ATG2A, FGFBP1, CLIP3, UNC5A, PLXDC1, SEMA3C, ADAM19, FLCN, ACKR2, MYO1G, FSCN2, FGR, EFEMP2, INHBE, NPHP3, DYNC2H1, ALOX5AP, SESN1, MAGI1, PIERCE2, SFT2D2, DNAH14, CHODL, CAPS2, TPD52, CBX7, FBXO2, CMC4, HACE1, ZMAT3, SYNGR3, MTUS1, CREBRF, SLC35D2, TTC16, FLT4, NFATC4, OGA, IMMP2L, GAL3ST1, GNE, CCDC159, TLCD5, CATSPER1, ABCG4, MFRP, IQSEC2, PPP1R14C, NPC1L1, SPA17, ZNF239, NEUROD2, PEAK3, DNAH1, RIBC1, DLGAP4, SDR39U1, KCNIP2, TLR6, TUB, CDKL1, GBE1, BMAL2, SCUBE3, DENND2D, GKAP1, CYP2S1, EVA1C, C5, PTPN21, RAPGEF3, NEIL1, CD86, EZH1, KCNJ4, HOXA13, MBD5, CCNG2, KLHL17, TSPAN10, DBNDD1, JSRP1, CCDC50, GABRD, MTFR1L, ADAM11, EPPIN, ZNF395, SLC16A11, HOXB6, ATL3, ZNF404, TTC7B, ACP5, RUFY2, THAP8, OTOF, ZNF331, CFAP206, ARRDC3, TMEM232, EDN2, TEX22, ROR1, USH1C, PTPRU, ABCD4, PTGDS, LNPEP, TMPRSS9, GARIN5A, EEF1AKMT3, ZBTB37, HID1, ITGAL, ACHE, STOML1, NPDC1, CBLN3, ATP6V1C2, PCSK4, CEP126, SAP30L, PTCH1, EBPL, MCF2, SLC25A40, ARSD, C2CD4D, CYBRD1, BGLAP, LINGO3, CLCN1, AGAP2, DAPK2, MOGAT1, SRCIN1, ZNF467, CHST1, BBS9, TJP3, ANG, SEMA6B, VPS37D, SIGLEC1, PPP4R4, RAP1GAP, BBX, CA11, RFX3, SEMA3F, XRRA1, C1orf54, TMEM95, PPM1N, CCDC39, PRSS56, PTGES, KEL, SH3TC2, METRNL, TTC29, CREBL2, SLC13A4, FOXO4, IHO1, MPP7, PACSIN1, CLIP4, SLC44A5, MGLL, GPR156, FOLR2, TMEM92, CCDC13, MANBA, UNC5CL, IDO2, PIWIL4, KDM4C, KLHDC8A, QPCT, TFCP2L1, SPATC1, KRT8, ZNF182, NRP1, DNMT3A, TNFRSF18, SGSM2, UBALD2, ETNK2, SYTL2, SPATA17, ADHFE1, RBP3, EEF1A2, GARIN5B, ATP8B3, TREH, SLC27A3, NRL, VTCN1, TMEM59, FOXF1, RALGAPA1, UPP1, CFAP70, TMEM182, LURAP1, KLK4, SLC12A3, C14orf93, ARHGAP18, SLC27A1, IFT46, IL2RA, SLC2A9, ZFYVE28, AIG1, ACTL10, PDZD9, GUCY2D, CRYAB, HOXC8, GALNT6, ZC2HC1A, FAM8A1, SAT2, ENHO, MARF1, ADGB, CFAP263, DMC1, CDC50B, ZNF827, RAB20, ABAT, CRLF1, CLXN, FYN, SLC7A11, MAP2K6, CTXN1, MACC1, TFF2, TRPM6, PHF21A, SFXN3, RORA, CD48, MEX3A, ZFC3H1, ATOSA, TTC28, KCNJ9, PRKAR2B, GIMAP4, SLC25A48, ROBO4, CSGALNACT1, AP3B2, ABCA5, GDF15, SEC24D, MAML3, TCTN2, PADI2, CREG2, ACAP1, RBL2, CATSPER2, ELAPOR2, CCDC87, PCDH1, C1QTNF5, KAT2B, MEX3B, GPR75, ANKDD1A, DNAH5, TBX10, CD207, KCTD19, GAS6, RGS17, ANKRD37, DEGS2, SARDH, RNF208, MAP7D2, ETV4, IL34, SLC25A35, KCNIP3, ALPK1, SDF2L1, TMEM158, JAKMIP3, HPS3, MROH7, DUSP15, PDZK1, FTCD, VDR, NUMBL, SULT2B1, ADIG, NIM1K, TMEM205, MYL4, MAPK10, DAPL1, POFUT3, LDHD, COL6A2, IFT80, NIPAL3, TMEM74B, MST1R, SGSH, FGF11, ACTR6, TMEM35A, GPC2, RGN, DACT3, TAS2R41, CLHC1, TNNI1, NDRG2, DERL3, CDSN, AQP3, NUP210L, TTC23, TNNI2, CARMIL3, SULT1C4, HERC3, MTMR4, RNF227, TP53INP1, TTC38, HOXC9, GFAP, KLF15, RASGEF1B, DNAAF6, SH2D4B, CD163, CTTNBP2NL, PLA2G10, MLNR, FAM111A, CACNA1C, ID3, ARL6IP5, NGFR, ETV1, ANKRD45, IGSF3, KANSL1L, FBLN1, ZNF891, SLC35G2, ADAMTSL5, TLR1, C11orf86, DZANK1, KDM5B, DUSP10, CDS1, FAM43B, ZNF311, IGSF8, HFM1, TNNI3, GALNT5, APC2, NRTN, TMEM40, DNM1, EPS8L1, SELENOV, PTK2B, MGAT3, C8orf89, VASN, DDO, IQUB, FUT2, NEURL3, FAM131B, DLG4, ACADL, FAM162A, SCNN1B, DAAM1, WNT1, SIGLEC15, FGF21, SLC1A2, FAM131C, ASB15, CNTNAP1, STAB1, BEND7, RADIL, TMPRSS7, STAU2, YPEL1, BAIAP2L2, MAGIX, MGST2, VXN, IL19, ASIC1, SBK2, MARCHF8, ZNF683, SH3PXD2A, LYSMD1, PDK2, ADORA2A, KCTD11, FBXL8, UBAP1L, PRKCG, IGFBP1, CYP26C1, SERINC2, ZNF248, PLPPR2, ENO3, PSD, IKZF3, HSD17B11, ORAI2, NOXRED1, ABHD14B, SYP, SLC4A9, THNSL1, SPTB, PIK3IP1, DOCK11, HOXD4, ABCG1, GNA15, MEAK7, FAM171A2, PPP2R2C, AMBP, AIF1L, KLF11, PCMTD1, VWA5B2, CDHR3, LRP4, PJA2, RWDD3, GRIN3B, B3GLCT, LYZ, ZHX2, ABHD18, P2RX3, DNMT3B, CCM2L, CLMN, TMEM170B, AHR, GDPD3, KCNH2, OSCAR, ZNF394, SLC44A1, ASIC2, C15orf62, IGFBP6, GRK7, PAIP2B, CDA, SLC6A5, SLC26A11, TMEM86A, APCDD1, APOA4, ADGRG5, RNF122, HDAC5, MIMS2, KCP, ESPN, EVI2B, LY75, MINDY2, NATD1, HOXC13, FBXL20, FBXO16, TRIM46, ABCB9, CNDP1, SIGIRR, CLTRN, ZNF879, IGSF9B, SMIM1, ARID5B, DBH, CD82, RPS6KA5, ITGB8, ENOSF1, PATJ, SPRED3, ASS1, PLPPR3, MEIS1, SLC6A7, CRYZ, SYN3, OTOG, FSD1, NUDT12, CLRN3, MYLIP, PLCXD2, PPP1R3C, NOTUM, RNF125, SNX32, HSPA1L, C9orf152, DEXI, ZNF212, CBLB, DPY19L3, IRF5, HELB, MOK, ANGPTL2, TCEAL1, NMNAT3, TMEM266, SEPTIN12, DOK2, ARHGEF19, SPAG9, MPND, PAIP2, PTPRN, PXT1, STX1B, CYP8B1, CCR7, COG5, SYN2, HELT, COL1A1, ENKD1, HBP1, TUBA8, HSD3B7, NFS1, SHANK2, ERO1A, HSP90B1, CSPG4, CEBPD, SIAE, CACNA1F, CDK19, DHRS1, FRMPD1, ARL13B, L3HYPDH, SIX4, ST6GAL1, CHST11, MSI2, RFLNB, MANSC1, ZHX3, CADM4, C1orf232, C19orf67, GRAMD1C, YPEL4, GDPD5, ADSS1, RAB17, SMUG1, LMBR1L, MYOZ3, DGKG, TRANK1, PNP, MLXIPL, TNFRSF4, ITGB2, VILL, EFNA3, KDM4B, RHOBTB2, NBEA, LNX1, PALM3, RHOJ, APOLD1, SNX33, PTP4A3, NEK11, TMEM45B, SGSM1, C17orf58, HNMT, ACSS2, ABCA3, HMCN2, ANXA9, SP7, SESN3, CCDC198, CLDN3, DGAT2, JAK3, RHOBTB1, OTULINL, CBR4, MMP17, MYCBPAP, ABCG5, LSP1, CFAP97D1, ZSCAN30, PDK3, NDRG1, KLHL24, C15orf61, AEBP1, TMEM102, CYRIA, ACAA2, ARSK, HOXB7, GALNT4, SORBS1, PRKD2, KIF19, MXD4, SLC16A10, HOXD10, RORC, TOX2, IQGAP2, CD37, MXI1, GPNMB, GLTPD2, MUC13, C14orf119, LY96, PROSER2, CHRDL2, RBPJL, GPR142, C11orf97, SERPINF2, FAM227B, STAC2, SCNN1A, THNSL2, TMEM255B, SYT16, SLC22A7, ZBTB25, DEPP1, RUNDC3B, EXD1, VMAC, SLC7A7, ADORA1, PLEKHA2, RAB37, HES7, ITGA11, GAS7, BSND, CUBN, P4HA3, DORIP1, HIF3A, EPN3, ARID5A, PLIN5, MAST1, MINDY1, GFRA4, SV2A, CALCOCO1, LENEP, LDHC, FAM186B, SAMD14, GRAMD1B, ENOX1, BCAS1, LGALS3BP, SCEL, DDHD2, EPDR1, ADGRA2, CABP2, PLA1A, ZP4, CITED1, SLC25A41, SH2B2, ZC3H12D, FKBP1B, UTRN, SPDYA, DYNLRB2, FBLN2, MYBPC2, EPHB3, TH, KLHDC9, NIPAL2, FYB2, MBOAT2, ANO9, LGI4, MEGF10, TMEM61, SPATA6L, TNS3, AGMAT, CIDEA, THPO, ZNF532, RAP1GAP2, CPNE8, C7orf57, TMEM45A, SRL, ARRB1, KREMEN2, EEA1, HOXD3, FAM178B, UPK3A, ST6GALNAC1, IZUMO4, CD300LB, CTIF, KLC4, CHD6, SUGCT, SYT7, NCOA3, NRAP, TLR5, TMEM190, RASSF2, PATL2, FRAT2, SOWAHA, B4GALT6, APOM, SMARCD3, PTX4, COPZ2, TSPAN15, NOP53, CELF6, C8G, CFAP45, P2RX1, SYT12, WEE2, MT1A, ZMYND10, WDR93, ZNF546, SPINK4, CNTN3, THAP6, SYT8, SMKR1, TFAP2C, SLC50A1, ALOX15B, PTGR3, CRADD, EFHD1, BBS10, CDKL2, VASH1, SCN3B, PITPNC1, SLC25A45, PON1, GPR176, ABCA1, RHBDL3, DENND6B, TSHZ2, PRND, MCF2L, ANXA13, FSIP1, STX7, DRC11, PAPLN, TMEM8B, ATAT1, BCAN, SLC47A2, ACSM3, ZFAND4, CYP7A1, TMEM101, MYOM3, MACROD1, AIFM3, PNRC1, KHNYN, TMEM220, CFAP100, OLFM2, TMPRSS3, ZFP82, ECE1, TBC1D2B, NKX3-2, CTSO, TEX14, MRFAP1L2, HPCAL4, GRM4, GABARAPL1, HKDC1, AMDHD1, PINK1, RAB40B, SULT1A3, AKAP7, CCPG1, MAPK12, RHBG, TMEM134, EGLN3, TTC9, RGS14, C19orf38, TAGLN3, SGPP2, SLC25A27, ADAMTS13, FEZ2, KRT222, SEMA3A, EFCAB5, ABLIM1, KIAA0319L, RHCG, SLC28A1, CASKIN1, MYO15B, BBS2, CCDC170, TRIQK, EXOC3L1, MFSD6, ZNF516, CTDSPL, STARD6, BPIFA1, LRRIQ1, NMRK1, MARCHF10, NLRP6, ZNF366, DMTN, PNCK, EIF4E1B, PIR, YIPF3, TRNP1, TMEM106A, ZNF438, GGN, COQ8A, CEBPA, IFNE, SRPX2, USP49, C11orf52, SLC16A2, REM2, FOXR1, LRBA, MAPK3, TRPM4, PPL, TMEM71, PPM1M, LCA5, LHX2, SEMA6C, NCAM1, AGBL2, FN3K, SLC2A5, KRCC1, APAF1, TEAD3, LINGO1, SRGAP3, TRAF3IP2, MCTS1, GRAMD4, TMEM135, ANK1, LIMK1, OPRL1, ZAN, FN3KRP, JAML, LMO2, SPATA6, CPLANE2, TEC, EPHX1, REEP1, DCP1B, ITM2B, CHRNG, PRSS16, ENPP2, MITF, KCNK17, PTK6, TFR2, AZIN2, GPRASP2, BTBD2, CIITA, MTHFD2L, SUSD2, BLTP3B, SGCE, TLR9, SERINC5, RAPGEFL1, PTCHD3, PADI3, LRRC32, ROBO3, INKA1, GRIA4, MT-ND6, CSMD1, ACRBP, POU6F1, CD109, TEP1, MYOZ1, SLCO2B1, LRRC9, LYNX1, RSPH1, COL8A2
Column: pone.0355142.s009.xlsx-Sheet1-Unnamed_1

Paper: PMC13750538 (part 2 of 3)
